Source: Rummagene, which extracts columns of genes from supplementary tables. Genes are given as human symbols even where the study used another organism, and not in the table's order.

Genes (11): CTSD, GRN, CLN5, PPT1, CLN6, MFSD8, TPP1, CLN3, CLN8, ATP13A2, DNAJC5
Column: fcell-10-812728.nxml--Human_protein
Caption: et al., 2008; Lyly et al., 2008. In mice, the human PPT1 homolog, PPT1 (**Table 2**)  Model organisms used to study the roles of CLN genes and proteins in autophagy. Alignments were generated using NCBI, Protein BLAST (default search parameters) and the Uniprot ID, of each homolog as query sequencesPPT1M. musculusTPP1CLN3D. discoideumDNAJC5CLN5O. ariesCLN6MFSD8CLN8CTSDH. armigeraGRNATP13A2D. melanogasterD. rerioO. latipes

Paper: PMC8888908
